Paper: PMC7519528
Gene lists read by software from the paper's tables and supplementary files (Rummagene). Names were converted to human gene symbols, whatever the organism studied; row order is not kept.

Column: 13073_2020_779_MOESM9_ESM.xlsx-Table_2-Unnamed_1
Caption: (E) were searched within a window of 5 Mb, in which a total of **9**  Additional file 9: Table S7. Unique DMP-DEG interactions, as esteimated from promoter capture Hi-C (PCHi-C) data of CD4+ T cells
Genes (180): ILF2, PAK2, ETS1, CAPZB, MRPL46, CFLAR, GZF1, TMEM60, ZNF92, FAM53C, PIGK, MTRFR, USP46, SOD2, GABARAPL2, ZNF586, ALG2, MEPCE, ARL4C, CLK1, CD200R1, TUBA4A, KAT2B, CLEC2B, CNBP, ATF6B, BCAS2, DEXI, CCR7, KCNQ1, TSPAN14, CMTM1, DDX60, YIPF4, CASP10, GATAD2B, TMEM71, PRR5-ARHGAP8, TOM1, SLC2A3, IKZF5, PGRMC2, POT1, BATF, JUND, AHNAK, MBP, IFRD1, CDC50A, SPINK4, CITED4, ZNF572, AGMAT, H2AC15, NOP14, H1-3, MXD1, RPAP3, DHRS13, MDC1, ANXA6, CLEC7A, ERRFI1, MYLIP, UBQLN4, ZNF304, HMGB2, ESYT2, KIAA2013, CEP68, SLK, SRRT, VN1R1, ITGB1BP1, PDLIM5, BET1L, MXI1, SLAMF1, METTL22, PEA15, SCML4, PDCD4, CD2, ZNF426, CD274, REST, MAP2K4, ZNF17, TRA2A, NFKB2, ELL2, H2AC16, SMPD1, RIPK2, SYNGR2, H2AC19, ZMYND8, ZDHHC5, VAPA, PITPNC1, ACAP1, PEX12, IFNG, PPP2R5A, IL32, BPGM, FMNL1, JMJD1C, GSTK1, FEM1C, GBP4, FHIP1B, FIMP1, RNF19B, MFAP3, NCAPH, SDF4, ARL6IP5, FHIT, PGAP2, KCNQ5, PARP2, SKIL, UBC, PLCL1, AGPAT1, DNAJA2, PLSCR3, TMEM179B, SYNGAP1, ANO6, LY96, IRF1, MTAP, ARGLU1, SLC9A8, CD48, TNFRSF1A, DCK, HNRNPA0, SESN1, DNTTIP2, MAP2K1, MYL12B, TAS2R3, ITGA5, CMPK1, ATP6V1H, NPL, MAML2, TPCN1, ATG4B, AAAS, STK10, HMGN1, COPS7A, ASF1A, MT2A, RBL2, ZNF692, TESK1, MAPK14, CSNK2B, ZNF639, ZDHHC2, CHST11, PTPN12, PPP4C, DENND5A, ULK3, JTB, FAM111A, EEIG1, TP53, CD4, TCF3, BCKDHB, TARBP2, H3C10, H2BC13
